Paper: PMC4619081
Source: Rummagene, which extracts columns of genes from supplementary tables. Genes are given as human symbols even where the study used another organism, and not in the table's order.

Column: 13059_2015_797_MOESM1_ESM.docx-9-TF_name
Caption: We used nuclear polyA+ RNASeq samples from five Tier **1**  Supplementary Material. (DOCX 21569 kb)
Genes (7): E2F4, EGR2, ESRRA, FOSL1, HINFP, JUND, KLF5
